Paper: PMC11200159
Source: Rummagene, which extracts columns of genes from supplementary tables. Genes are given as human symbols even where the study used another organism, and not in the table's order.

Column: or-52-01-08756.nxml-Table_I-Upregulated_genes_top_10-fold_change
Genes (19): ABCG1, AFF2, ARC, ASXL3, ATF7-NPFF, CCDC73, CCN5, CPAMD8, FCRL3, FRG2B, HSPA6, LCN12, MUSTN1, RASD1, RIMBP3C, TBC1D3C, TINCR, TNFSF12-TNFSF13, URGCP-MRPS24

Column: Supplementary_Data3.xlsx-log2FC_p-value-Unnamed_1; Supplementary_Data3.xlsx-Heatmap_rawmatrix_2-D08-Table_SIIB_Heatmap_input
Genes (258): AADAC, ABCG1, ACTBL2, ADAM28, ADAMTS18, ADCYAP1, AFF2, AKR1C1, AKR7L, ALDH1A2, AMPH, ANGPTL4, ANKRD22, ANKRD34C, AOC3, APOE, ARC, ARHGAP25, ASXL3, ATF7-NPFF, ATP2C2, ATP6V0D2, ATP8A1, BACH2, BCL2A1, BIRC3, BTG2, C16orf86, C22orf15, C8orf34, CALHM1, CASS4, CCDC141, CCDC152, CCDC170, CCDC73, CCN5, CD200R1, CDH1, CEACAM6, CERKL, CFI, CIMIP5, CLDN7, CLSTN2, CNGB1, COL1A2, COL3A1, CORO1A, CPA4, CPAMD8, CRISPLD2, CSDC2, CSF2, CSMD3, CSTA, CXCL1, CXCL5, CXCL8, CXCR4, DACH1, DCDC2C, DCLK1, DCX, DLGAP1, DNAI3, DSG1, DYDC2, EBF1, EFNA2, ELAPOR2, ELOVL3, ERBB3, ERBB4, ERG, ESM1, FABP3, FAM209A, FAXDC2, FCRL3, FGL2, FIBIN, FILIP1L, FNDC7, FOS, FOSB, FRG2, FRG2B, FYB1, GABRR2, GALNT15, GARIN1B, GCNT3, GDF5, GIMD1, GLP2R, GLRA2, GNAO1, GOLGA7B, GPR158, GPT, GREB1, GRIN2A, GRK7, GRM1, GRM8, GSDMC, H1-1, HCAR2, HMCN2, HOXC4, HOXD1, HPSE2, HSPA6, ID2, IGFBP5, IL13RA2, IL33R, IL6, INA, INSIG1, ISLR, ITIH4, KDR, KIF1A, KLHL6, KRT81, KRT86, KRTAP3-2, KRTAP4-8, L1CAM, LAMP3, LCN12, LCP1, LHFPL3, LIPG, LRRC15, LRRD1, LRTM3, LTA, MAFB, MCIDAS, MFSD2A, MMP1, MORC1, MSTN, MUC16, MUC17, MUC22, MUC3A, MUSTN1, MYBPC1, MYO1H, MYT1L, NAALADL1, NEDD8-MDP1, NGF, NIBAN3, NKAIN3, NOS1, NPIPB8, NPY1R, NRK, NRXN1, NTRK3, NWD1, OLFML2A, P2RY1, P2RY6, PADI3, PAK5, PALM, PANX2, PAQR9, PGF, PIK3IP1, PIP5KL1, PKD1L1, PKHD1L1, PLA2G3, PLAC8, PLGLB1, PLPPR5, PNLDC1, POU6F2, PRKCB, PRLR, PSG3, PYGM, RAB39A, RAET1E, RAET1L, RASD1, RGPD1, RIMBP3C, RNF208, ROS1, RPH3A, RSPO4, RXFP2, SAA2, SACK1E, SAMD11, SCD, SCN11A, SCN2B, SCUBE2, SEMA3B, SERPIND1, SH2D1B, SHOC1, SIRPB1, SLC12A1, SLC17A8, SLC1A3, SLC22A2, SLC24A2, SLC2A12, SLC3A1, SLC4A10, SLC8A2, SLC9A2, SNAP91, SPANXN1, SPINK1, SPP1, SREBF1, STC1, STEAP4, STON1, STRA6, STYK1, TBC1D3C, TENM1, TENM2, TFEC, TFPI2, TINCR, TMEM119, TMEM132B, TMEM156, TNF, TNFAIP3, TNFRSF6B, TNFRSF9, TNFSF12-TNFSF13, TNFSF8, TP63, TPTEP2-CSNK1E, TREX2, TSHZ2, TSPAN32, URGCP-MRPS24, VNN1, VSIR, VTCN1, WDR72, ZNF723
